Paper: PMC6050683
Source: Rummagene, which extracts columns of genes from supplementary tables. Genes are given as human symbols even where the study used another organism, and not in the table's order.

Column: 12859_2018_Article_2260.nxml--Affected_genes
Caption: 22 experimentally identified viral integration sites, with all 18 scoring 10 or higher (Table **4**)  Validation of the integration sites in HPV dataCCNE1intronSENP5FN1KMT2BexonTERTDUX4downstream
Genes (6): KMT2B, SENP5, FN1, DUX4, TERT, CCNE1
